Paper: PMC8159962
Gene lists read by software from the paper's tables and supplementary files (Rummagene). Names were converted to human gene symbols, whatever the organism studied; row order is not kept.

Column: 41598_2021_90515_MOESM6_ESM.xlsx-Table_S2-Table_S2_Summary_of_intersect_genes
Caption: perform RNA-Seq. Baseline characteristics of patients and healthy controls were presented in Supplementary Table **S1**  Supplementary Tables
Genes (27): AREG, BATF, BHLHE40, BTG3, CCL4, CCL5, CD69, CD83, CXCL2, DDIT4, DUSP2, ERMN, ETS2, IL1B, IL1R2, IL6, MAP3K8, NFKBIA, NR4A2, NR4A3, RGS9, RIN2, RNF144B, SOCS1, SUPV3L1, TAMALIN, TNF

Column: 41598_2021_90515_MOESM6_ESM.xlsx-Table_S2-Unnamed_1
Caption: perform RNA-Seq. Baseline characteristics of patients and healthy controls were presented in Supplementary Table **S1**  Supplementary Tables
Genes (10): ANKRD50, CAMSAP2, CCR1, CCR2, CD14, CYP1B1, CYP2S1, NOG, SLC37A2, TMEM150B

Column: 41598_2021_90515_MOESM6_ESM.xlsx-Table_S2-Unnamed_2
Caption: perform RNA-Seq. Baseline characteristics of patients and healthy controls were presented in Supplementary Table **S1**  Supplementary Tables
Genes (86): ABLIM3, AREG, ARHGAP29, ARL4A, AVPI1, B4GALT4, BCAT1, BHLHE40, BTG3, C1QA, CCL5, CCND3, CDK5R1, CLU, CMTM5, CUL3, CXADR, CXCL2, CXCR4, DAPK2, DDIT4, DUSP2, ETS2, EVA1C, FBXO32, FKBP5, GABARAPL1, GFOD1, GP9, GPR55, H2AC8, ID1, ID2, IFI27, IL1B, IL6, ITGA2B, JUN, KLF9, MAFF, MAP3K8, MAST4, METRNL, MMP9, MT1E, MT1G, MT2A, MYL9, NFKBIA, NR4A2, OSBPL5, PDE4D, PER1, PF4, PF4V1, PPBP, PRDM1, PROS1, PRR16, RGS1, RGS9, RNF144B, RUNX3, SAP30, SELP, SIK1, SLC24A3, SLC4A1, SLC7A5, SMAP2, SNCA, SOCS1, SPX, STYK1, SYTL4, TAMALIN, THBS1, TNF, TNFAIP3, TREML1, TSC22D3, TXNIP, U2AF1, YPEL1, ZFP36, ZNF250

Column: 41598_2021_90515_MOESM6_ESM.xlsx-Table_S2-Unnamed_3
Caption: perform RNA-Seq. Baseline characteristics of patients and healthy controls were presented in Supplementary Table **S1**  Supplementary Tables
Genes (20): ADARB1, ANKRD50, ARMCX2, CAMSAP2, CCR2, CD180, CD300LB, CYP1B1, CYP2S1, FBLN2, LRRN3, NOG, PAQR8, SLC24A4, SULF2, TASL, TLR10, TLR7, TMEM144, ZNF471

Column: 41598_2021_90515_MOESM6_ESM.xlsx-Table_S2-Unnamed_4
Caption: perform RNA-Seq. Baseline characteristics of patients and healthy controls were presented in Supplementary Table **S1**  Supplementary Tables
Genes (94): ACSL5, AREG, ATP13A3, B4GALT5, BATF, BAZ1A, BHLHE40, BTG3, CCDC102A, CCDC71L, CCL5, CD274, CD93, CLC, COXFA4L3, CSRNP1, CXCL2, DDIT4, DRAM1, DUSP2, DUSP5, ENO1, EREG, ESF1, ETS2, FLT1, GADD45A, GADD45B, GBP1, GPATCH4, GPR155, GPR65, HAS1, HBEGF, HSP90AB1, IER2, IL1B, IL1RN, IL6, INHBA, JAK3, JUNB, KANK1, KCNJ2, KLF10, KRT8, LAMP3, LTB, MAP3K8, MARCKS, MARCO, MMP14, MYC, NFKB1, NFKB2, NFKBIA, NINJ1, NLRP3, NR4A2, NXT1, PIM2, PIM3, PLAUR, PLEK, PLIN2, PPP1R3B, PSD3, PTAFR, RAB20, RNF144B, SDC4, SDF2L1, SERPINB9, SLAMF7, SLC25A13, SLC2A3, SLC39A8, SOCS1, SOCS3, SOD2, TAMALIN, TIMP1, TM4SF1, TNF, TNFAIP6, TNFSF10, TNFSF8, TNIP1, TNS3, TPI1, TSPAN17, TXN, UGCG, XBP1

Column: 41598_2021_90515_MOESM6_ESM.xlsx-Table_S2-Unnamed_5
Caption: perform RNA-Seq. Baseline characteristics of patients and healthy controls were presented in Supplementary Table **S1**  Supplementary Tables
Genes (54): ALOX5, ANKRD50, ASGR1, BMF, BNC2, CAMSAP2, CCR2, CD86, CD9, CDKN1C, CYP1A1, CYP1B1, CYP2S1, DENND1B, ELOVL6, EMP1, EPB41L1, EPHB1, FRY, GAS7, GPCPD1, IL13RA1, IL17RA, IL1R2, IL1RAP, KCTD12, KLF4, LACC1, LYZ, MAP3K2, MEFV, MME, NET1, NOG, NPTXR, OSBPL11, PGAP1, PKIB, PLXDC2, RASAL2, RRM2B, SERINC2, SESN3, SLC30A1, SLC8A1, SOCS6, SORL1, STAB1, TGFBR1, TMEM170B, TRPS1, VRK2, YPEL2, ZNF467

Column: 41598_2021_90515_MOESM6_ESM.xlsx-Table_S2-Unnamed_6
Caption: perform RNA-Seq. Baseline characteristics of patients and healthy controls were presented in Supplementary Table **S1**  Supplementary Tables
Genes (18): AREG, BHLHE40, BTG3, CCL5, CXCL2, DDIT4, DUSP2, ETS2, IL1B, IL6, MAP3K8, NFKBIA, NR4A2, RGS9, RNF144B, SOCS1, TAMALIN, TNF

Column: 41598_2021_90515_MOESM6_ESM.xlsx-Table_S2-Unnamed_7
Caption: perform RNA-Seq. Baseline characteristics of patients and healthy controls were presented in Supplementary Table **S1**  Supplementary Tables
Genes (6): ANKRD50, CAMSAP2, CCR2, CYP1B1, CYP2S1, NOG

Column: 41598_2021_90515_MOESM6_ESM.xlsx-Table_S6-Table_S6_Summary_of_Primers_seqeunce_and_Thermal_cycle_conditions
Caption: perform RNA-Seq. Baseline characteristics of patients and healthy controls were presented in Supplementary Table **S1**  Supplementary Tables
Genes (5): AREG, BHLHE40, CCL5, DDIT4, SOCS1
